Paper: PMC12000271
Gene lists read by software from the paper's tables and supplementary files (Rummagene). Names were converted to human gene symbols, whatever the organism studied; row order is not kept.

Column: 13353_2024_912_MOESM1_ESM.pdf-3-Highest_target
Genes (17): DENND1B, TRAF6, DICER1, PRDM11, TRIM71, GNE, WDR7, GRIK2, TBL1XR1, TET3, CELSR3, HMGA2, ANKRA2, FAM168A, PPARGC1B, STOX2, RFX4

Column: 13353_2024_912_MOESM1_ESM.pdf-4-GABRA4
Genes (24): WDR7, GSR, STK17B, SIX4, DENND1B, CDC73, TASOR2, GRM5, ZEB2, MAN2A1, PPARGC1B, SLC12A5, ZFP42, ABL2, FBXW7, PHTF2, VASH1, CD69, CADM2, NUFIP2, PCLO, FAM169A, CELSR3, STOX2
